Paper: PMC4895050
Gene lists read by software from the paper's tables and supplementary files (Rummagene). Names were converted to human gene symbols, whatever the organism studied; row order is not kept.

Column: BMRI2016-6525163.nxml--Formulations; BMRI2016-6525163.nxml--Formulation_code
Caption: exponent is used to characterize different release mechanisms [24]. The results are shown in **Table 3**  Kinetic study of the in vitro release data of prepared CTX hydrogelsCorrelation coefficient (R 2)F1F2F3F4F5F6F7F8F9F10F11F12F13
Genes (10): ATP5PF, F10, F11, F12, F2, F3, F5, F7, F8, F9
